Gene lists read by software from the paper's tables and supplementary files (Rummagene). Names were converted to human gene symbols, whatever the organism studied; row order is not kept.

Genes (611): AADAC, ABCC9, ABCD2, ABCG1, ACACB, ACADVL, ACHE, ACO2, ACOT1, ACP6, ACSF2, ACSL1, ACSL4, ACSS2, ACVR1C, ACYP1, ADAMTS15, ADAMTS6, ADH4, ADIPOQ, ADIRF, ADSS1, AGFG2, AGPAT2, AKR1E2, ALDH1L1, ALDOC, ALG10, ANLN, ANXA10, AOC2, AOC3, AOX1, APBB1IP, APLN, APOC1, APOE, AQP7, AREG, ARHGAP28, ARLN, ARRB1, ARRDC3, ARSL, ASPM, ATAD5, ATG9B, ATP8B4, AURKA, AURKB, AVPR1A, AZGP1, BARD1, BBOX1, BCKDHA, BIRC5, BMP6, BNIP3, BRCA2, BRINP1, BRIP1, BTG1, BUB1, C14orf180, C18orf32, C18orf54, C1orf115, C2orf15, C6, C7, C9orf72, CA2, CA3, CA9, CADM3, CALB2, CALCRL, CAPN3, CATSPERE, CCDC15, CCDC152, CCDC68, CCDC7, CCL13, CCL8, CCN4, CCNA2, CCNB1, CCNB2, CD36, CDA, CDC20, CDC25C, CDC42EP4, CDC45, CDC6, CDC7, CDCA2, CDCA3, CDCA5, CDCA8, CDCP1, CDK1, CDKN2C, CDKN3, CDO1, CEBPA, CENPA, CENPE, CENPF, CENPK, CENPM, CENPU, CEP152, CEP55, CFI, CHAC1, CHAF1B, CHCHD10, CHI3L1, CHI3L2, CHIA, CHL1, CHRDL1, CIART, CIDEC, CIT, CITED4, CKAP2L, CKMT1A, CKMT1B, CKMT2, CLCA2, CLDN15, CLDN22, CLDN7, CLGN, CLMN, CLPB, CLSPN, CLVS1, CMKLR1, CNTNAP4, COL11A1, COL7A1, COLEC12, COXFA4L2, CP, CPB1, CPS1, CSGALNACT1, CST2, CXCL1, CXCL2, CXCL5, CXCL6, CYP11A1, CYP4F12, CYRIA, CYTL1, DDIT4, DDIT4L, DDTL, DECR1, DEPDC1, DEPP1, DGAT2, DIAPH3, DIO2, DIRAS3, DLAT, DLGAP5, DNASE1L3, DNER, DPT, DTL, DTX1, DUSP6, E2F7, ECHDC3, EDIL3, EDNRB, EGR1, EMP2, ENO2, ENO3, ENPEP, EREG, ERV3-1, ESCO2, ETV1, ETV4, EXO1, EYA4, F2RL1, FABP4, FABP5, FAM107B, FAM111B, FANCD2, FANCI, FBXO15, FERMT1, FGF10, FGF11, FGL2, FIBCD1, FIBIN, FNDC4, FOS, FOXM1, FOXP2, FPR1, G0S2, GAB2, GABRB3, GAL, GALNT15, GALNT5, GCOM1, GHR, GINS2, GK, GMFG, GNG11, GOLGA6L9, GOLGA8A, GPAM, GPAT2, GPC3, GPD1, GPR183, GPR39, GPRASP2, GPSM2, GRK3, GSTO2, GTF2H2, GTSE1, GYG2, H1-0, H1-1, H1-3, H1-4, H1-5, H2AC12, H2AC17, H2AC20, H2AC8, H2BC15, H3C2, H4C12, H4C3, HAS1, HCAR2, HELLS, HILPDA, HJURP, HMMR, HOOK2, HP, HPR, HSD3B7, HTRA3, HYPK, ICA1, IFI44L, IGF1, IL13RA2, IL1B, IL33, INHBA, INHBE, IQCH, IQGAP3, ITGA10, ITGA6, ITGA7, ITIH1, ITIH5, JUP, KATNAL2, KCNG1, KCNH1, KCNIP2, KCNJ15, KCNJ8, KCNK3, KCNQ3, KIAA0040, KIF11, KIF13B, KIF14, KIF15, KIF18A, KIF20A, KIF20B, KIF27, KIF2C, KIF4A, KIFC1, KLB, KLHL13, KNL1, KRABD1, KRABD2, KRT18, KRT7, KRT8, KYNU, LAIR1, LAMA4, LAMB3, LBP, LDHD, LEP, LGALS12, LGR4, LIN9, LIPE, LMNB1, LNPEP, LPL, LRCH2, LRIG1, LRRC24, LRRTM2, LTBP1, LTF, LVRN, LXN, LY6K, MAB21L1, MAD2L1, MALL, MAML3, MARCO, MATCAP1, MCAM, MELK, MESP1, MKI67, MLKL, MLXIPL, MMP1, MMP16, MMP3, MMP8, MRAP, MT1F, MT1G, MT1M, MT2A, MTHFS, MTMR4, MYBL2, NBEA, NBL1, NBPF11, NBPF14, NBPF9, NCAPG, NCAPG2, NDC80, NEFM, NEGR1, NEK2, NEMP2, NETO2, NFKBIZ, NIM1K, NLRC3, NNAT, NPFF, NPL, NPTX1, NR0B1, NR1D1, NR4A2, NTM, NTNG1, NUF2, NUSAP1, OAS1, OASL, OLAH, ORC1, OSCAR, P4HA3, PALMD, PAPPA2, PARPBP, PAX8, PBK, PC, PCDH7, PCDHB5, PCDHGA10, PCK1, PCLAF, PCOLCE2, PCSK1, PCSK9, PDE10A, PDE3B, PDE4B, PDE4D, PDE7B, PDE8B, PDK3, PDK4, PECAM1, PEG10, PENK, PEX11A, PFKFB3, PFKFB4, PFKP, PGF, PGK1, PGM2L1, PHF10, PHF21A, PHLDA1, PIM1, PIP5KL1, PITPNC1, PKIA, PLA2G4A, PLAAT5, PLCD4, PLD1, PLEK2, PLEKHG6, PLIN1, PLIN4, PLIN5, PLK1, PLK4, PLOD2, PLXNA4, PLXNB3, PMAIP1, PNPLA2, POLD3, POLG2, PON3, PPARGC1A, PPP1R12B, PPP1R1A, PPP1R1B, PPP2R1B, PRC1, PRDM1, PRELP, PRG4, PRIM1, PRKAR2B, PRL, PRR5L, PRRT4, PRXL2A, PSMC3IP, PTGDR, PTGER3, PTGS1, PTGS2, PTHLH, PTPRD, PTPRN, PTTG1, RAB27B, RACGAP1, RAD51AP1, RAP1GAP2, RARRES1, RASD1, RASIP1, RBP4, RDH5, RGS17, RIMS2, RORA, RPS6KA1, RRM2, RSPH9, RTN4RL1, RTTN, RUMY3, S100A4, SACK1D, SAT1, SAXO6, SCD, SCNM1, SEMA3A, SEMA3G, SERPIND1, SETBP1, SFRP1, SGCD, SGO1, SHCBP1, SHMT1, SIK2, SIX2, SKA3, SLC16A4, SLC16A7, SLC19A3, SLC22A3, SLC29A2, SLC2A4, SLC36A4, SLC38A5, SLC5A3, SLC6A15, SMN1, SMOX, SNAP25, SNX10, SORBS1, SORT1, SOX18, SPON1, SPRY1, SPTLC3, SRPX2, STC1, STEAP1, STMN1, STMN2, STX11, SUV39H1, SWT1, SYBU, SYNPO, SYTL2, SYTL4, TACC3, TBC1D3, TCF19, TCF24, TENM3, TESK2, TET1, TF, TFPI2, THEMIS2, THRSP, THSD7A, TICRR, TIMP3, TK1, TLCD4, TLR3, TLR4, TM4SF1, TM7SF2, TMC6, TMEM100, TMEM135, TMEM170B, TMEM176A, TMEM176B, TMEM37, TMOD1, TMTC4, TNC, TNFSF10, TNFSF11, TNMD, TOP2A, TP53TG3D, TPX2, TRARG1, TREM1, TRHDE, TRIM61, TROAP, TSPAN13, TSPAN15, TTK, TTN, TUBB2B, TXNIP, UBE2C, UCP2, VKORC1L1, VMO1, VPS37D, VWA1, WDR76, WNT2, WNT5A, WWC1, XPNPEP2, ZBED6, ZBTB25, ZFP36, ZNF117, ZNF254, ZNF30, ZNF462, ZNF624, ZNF678, ZNF709, ZNF799, ZNF804A, ZNF813, ZP1
Column: pnas.1906512116.sd04.xlsx-Dataset_S4-Dataset_S4_Genes_significantly_changed_in_the_same_direction_in_both_Cluster_2_vs_all_others_and_NeckS_vs_AbdSQ

Genes (500): AARD, ABAT, ABCB5, ABHD4, ABI3BP, ABLIM1, ABR, ACE, ACSS1, ACTC1, ADAM23, ADAM33, ADCY1, ADGRD1, ADRA2A, ADRA2C, AFP, AGAP6, AHNAK2, AKR1B10, ALDH1A1, ALPK2, ANGPTL1, ANKRD1, ANKRD29, ANKRD42, ANO4, APLP1, ARHGAP26, ARNT2, ASPN, ATOH8, ATP10D, ATP13A3, ATP6V0A1, BAALC, BAIAP2, BAMBI, BCHE, BCL2L1, BCOR, BEND3, BEND7, BEX1, BHLHE41, BIRC3, C1QTNF7, C1orf198, C2, C5orf46, CACNB4, CAMK2N1, CAVIN4, CBR3, CCDC110, CCDC170, CCL20, CDC42EP3, CDH2, CDKL1, CEMIP, CES1, CHST11, CHST15, CHST3, CLCN5, CLIC2, CLIC3, CMTM8, CMYA5, CNKSR2, CNTN3, COBLL1, COL11A1, COL21A1, COL24A1, COL4A4, COLGALT2, COMP, COPG2, CSRP2, CSTA, CTSH, CTSK, CYB561A3, CYGB, CYP7B1, DAB1, DAB2IP, DACT1, DACT3, DAPK1, DAPK2, DCLK1, DDAH1, DENND2C, DEPTOR, DGKI, DIRAS2, DKK1, DLL1, DLX1, DLX2, DLX3, DMD, DOK5, DOK6, DOT1L, DPP4, DRAM1, DSG2, DSP, DUSP2, DUSP7, EDN1, EDNRA, EFHD1, EFR3B, EGR3, EHD4, EIF3C, ELAPOR2, ELFN1, EMX2, ENPP5, EPGN, EVI2A, EVI2B, F10, F2RL2, F3, FABP3, FAM124A, FAM162B, FAM43A, FAM53A, FARP2, FBLN1, FBLN5, FBLN7, FBN2, FGF18, FGFR3, FLRT3, FLVCR2, FMN1, FMN2, FMO1, FMO3, FMO4, FNIP2, FOSL1, FOXD1, FOXF2, FOXO3B, FRMD6, FRY, FZD7, GALNT12, GALNT13, GATA2, GATA6, GCH1, GCNT4, GEM, GFOD1, GFRA1, GIPC2, GLIS2, GLS, GMPR, GNG7, GNPTAB, GPNMB, GPR137C, GPR68, GPRC5B, GPRC5C, GREM2, GSTM2, GSTM5, GSTT1, GTF2H2C_2, GUCY1A2, HABP4, HAPLN3, HBEGF, HCLS1, HDAC9, HECW2, HEPH, HEY1, HIVEP1, HLA-DPA1, HMOX1, HOXA6, HOXC10, HOXC5, HOXC8, HSPA4L, HSPB7, HTR2B, ICAM1, ID1, ID4, IFI27, IFIT2, IFIT3, IGFBP3, IGSF10, IL15RA, IL32, IL34, IL7R, INA, INHBB, INMT, INSYN2A, INSYN2B, IPPK, IRAG1, ITGA11, ITGA4, ITGA8, ITGB8, ITGBL1, ITM2A, JAG1, JCAD, KCNIP3, KCNJ2, KCNS2, KCTD11, KCTD12, KIAA1549L, KLHL4, KRT19, KRT34, KRTAP1-5, KRTAP2-3, L1TD1, LACC1, LAMA2, LAMA3, LARGE1, LBH, LEP, LFNG, LIMCH1, LIPG, LMCD1, LMO7, LOXL4, LRRC15, LRRC2, MACROH2A2, MAGI1, MAMDC2, MAMLD1, MAN1C1, MANSC1, MAP2, MAP2K3, MBP, MCF2L, MCTP1, MDGA1, MEF2C, MEOX2, METTL27, MFAP3L, MGARP, MGP, MICAL2, MMP1, MN1, MOSPD1, MRAP2, MSC, MSTO1, MTSS1, MXRA5, MYH10, MYO1D, MYOZ2, NAP1L3, NAV3, NBL1, NCKAP5, NCR3LG1, NDNF, NEK10, NFASC, NFATC2, NLGN1, NOTCH1, NPIPB3, NPIPB9, NPTXR, NRCAM, NRG1, NUAK2, OGN, OLFM1, OLFM2, OLFML1, OLFML2B, OLR1, OMD, OR7D2, OSBPL3, OSBPL8, P2RX7, PARD3B, PARM1, PCDHB2, PCSK5, PDCD1LG2, PDE1A, PDE1C, PDE5A, PDGFA, PDGFRL, PDLIM3, PER1, PF4V1, PFKFB2, PHLPP2, PIF1, PIK3R3, PILRA, PKD1L2, PKIB, PLA2G2A, PLAAT4, PLCB4, PLCE1, PLCL1, PLPP2, PLXDC1, PLXDC2, PLXNA2, PLXNC1, PNMA6A, PODN, PODNL1, POM121C, POSTN, PPP1R14C, PRKG2, PRPS1, PRRC2A, PRSS12, PRSS23, PSG5, PSTPIP2, PTGIS, PTK2B, PXYLP1, RAB11FIP4, RAB43, RAPH1, RASL11B, RASSF2, RCAN2, RDH10, RELN, RELT, RGPD6, RGS3, RGS4, RHBDL2, RHOJ, ROR1, ROR2, RRAD, RTKN2, RTL5, RUBCNL, SAMHD1, SBSPON, SCARA5, SCG5, SCN1B, SCUBE3, SDC1, SEMA3D, SEMA3E, SEMA7A, SERPINB2, SERPINB7, SERPINI1, SETD1A, SFRP2, SFRP4, SGIP1, SGK3, SH3RF1, SHISAL1, SIGLEC10, SIM1, SKIL, SKP2, SLC12A7, SLC15A3, SLC20A1, SLC20A2, SLC29A3, SLC2A12, SLC35F5, SLC38A4, SLC40A1, SLC43A2, SLC47A1, SLC4A7, SLC7A8, SLIT3, SLPI, SMAD6, SMAD7, SMAD9, SMOC2, SNAI1, SOD3, SORBS2, SORCS2, SPAG1, SPATA13, SPATC1L, SPIN2A, SPNS2, STARD5, STON2, SULF2, SULT1A4, SVEP1, SYDE2, SYNE2, SYNGR1, SYPL2, TBX1, TBX19, TCF21, TCF7, TFPT, THBD, THBS1, THSD1, TINAGL1, TIPIN, TJP2, TLE4, TM4SF20, TMEM119, TMEM138, TMEM200A, TMEM233, TMEM41B, TNFAIP3, TNFRSF11B, TNFSF13B, TNFSF9, TNIK, TNIP3, TNRC6C, TNS3, TNXB, TOX, TP53I11, TPD52L1, TRIM47, TRPC4, TRPM3, TSACC, TSPAN2, TSPAN9, TXNRD1, TXNRD3, UCHL1, UPK3BL1, VCAM1, VIT, VTN, VWCE, VWF, WNK4, WNT11, XG, ZBTB2, ZCCHC14, ZCCHC2, ZFP69B, ZFPM2, ZNF135, ZNF20, ZNF304, ZNF469, ZNF493, ZNF704, ZNF717
Column: pnas.1906512116.sd04.xlsx-Dataset_S4-Unnamed_7

Genes (9): ACTC1, CLCA2, CTSK, GREM2, HSPB7, MEF2C, SPIN2A, TUBB3, VAMP8
Column: pnas.1906512116.sd06.xlsx-Dataset_S6-Unnamed_8

Genes (431): AAMDC, ABCA9, ABCG1, ABR, ACAA2, ACACA, ACACB, ACADL, ACADM, ACADS, ACADVL, ACAT2, ACER3, ACHE, ACLY, ACOT2, ACSF2, ACSL1, ACSL5, ACSS2, ACVR1C, ACVR2B, ADAM33, ADCY5, ADGRL2, ADIPOQ, ADIRF, AGPAT2, AHCY, AHNAK2, AIFM1, AIFM2, AK1, AK2, AK4, ALDH1L1, ALDH9A1, ALG9, ALKBH5, ANKRD9, ANP32A, ANXA4, ANXA6, AOC2, AOC3, AP3B2, APBB1IP, APOC1, APOE, AQP7, ARHGAP29, ARL6IP1, ARLN, ARRB1, ATP5MC3, ATP5PO, AZGP1, BBOX1, BCAP31, BCAR3, BCKDHA, BCKDK, BCL2L2-PABPN1, BLCAP, BMPER, BOK, BTBD6, BTG1, BUD13, C14orf180, CA9, CALB2, CAMK1, CAMK2N1, CAT, CAV2, CCDC107, CCDC88A, CCND3, CCNH, CD36, CDC42EP4, CDKN2C, CEBPA, CHI3L2, CHL1, CHP1, CHPF, CHRDL1, CIDEC, CITED4, CKMT2, CKS1B, CLCA2, CLIC2, CLIP3, CLMN, COL4A1, COL4A2, COL5A3, COMMD10, COX17, COX20, COX5A, COX6C, COX7A2, COX7B, CPT1A, CRTAP, CRYAB, CS, CSAD, CSPG4, CTC1, CTDSP1, CYB5A, CYBRD1, CYC1, CYCS, DAP, DBI, DCLK1, DCTD, DECR1, DGAT2, DHRS11, DIXDC1, DLAT, DLD, DPP4, DRAM1, DTX1, DTYMK, DUS1L, DUSP6, EBP, ECH1, ECHDC1, EHMT1, ELOVL5, ELOVL6, ENO1, ENO2, ENY2, ERP44, ERV3-1, ETFDH, FABP3, FABP4, FABP5, FADS1, FAM107B, FAM162A, FAM219B, FAM3C, FASN, FBLN1, FDPS, FERMT2, FIBCD1, FKBP3, FNDC4, FOXRED1, FTH1, FTL, FZD4, G0S2, GATA6, GCHFR, GDF15, GHR, GLMP, GLRX5, GLUL, GPAM, GPATCH11, GPD1, GPD1L, GPI, GPNMB, GPT2, GRB2, GRK3, GRN, GRPEL1, GSTCD, GYG2, H2AZ1, H3-3A, HADH, HADHA, HAS2, HCAR2, HES6, HEXB, HILPDA, HINT2, HK2, HP, IDUA, IFT20, IL15RA, IL6ST, IMMT, INAFM1, IQCH, ISOC1, ITGA7, ITIH1, ITIH5, JAM3, KCNIP2, KCNK3, KIAA0040, KIAA0408, KIF21A, KLB, KLHDC8B, KLHL25, LAMA4, LAMB3, LAMP1, LBR, LDHA, LGALS12, LIMS1, LIPE, LPCAT3, LPIN1, LPL, LRIG1, LSS, LVRN, MAP1A, MAP1LC3B, MARCHF1, MCAM, MCM7, MDFIC, ME3, MESP1, MGAT2, MGLL, MGST3, MLXIPL, MLYCD, MMP28, MMP8, MOSPD1, MPC1, MPST, MRAP, MRPL15, MRPL27, MRPS14, MRPS16, MTCH2, MTFP1, MTHFD1, MVD, MYL6, MYZAP, NCOA4, NDUFA6, NDUFB5, NDUFB8, NDUFC2, NDUFV1, NENF, NET1, NFU1, NOL3, NPDC1, NPR1, NR1H3, NR3C1, NSDHL, OAS1, OSBPL11, PALM2AKAP2, PAMR1, PANK3, PC, PCK1, PCOLCE2, PCSK9, PDE3B, PDHA1, PDHB, PDK1, PDP2, PDZD2, PECR, PEMT, PERP, PEX11A, PEX13, PEX19, PFKFB3, PFKP, PGK1, PGRMC1, PLAAT3, PLAAT5, PLEKHG6, PLIN1, PLIN4, PLXNC1, PLXND1, PMVK, PNMA1, PNPLA2, PNPLA3, POLD2, PPARG, PPIB, PPP1R12C, PPP1R1A, PPP2R1B, PPP2R5A, PPP6C, PRKAR2B, PRNP, PRRT4, PRXL2A, PTGER3, PTMA, PTPRF, PYGL, RAB20, RASSF4, RBM8A, RBP4, RETSAT, RFLNB, RHOT2, RNASE4, RNF125, RO60, RPL19, RPS19, RTN3, RXRA, SAMHD1, SAT1, SCAMP5, SCARB1, SCD, SCPEP1, SCRN2, SDAD1, SELENOM, SEMA3G, SERPINB1, SHMT1, SIK2, SIRT2, SLC15A3, SLC16A7, SLC25A11, SLC25A3, SLC25A5, SLC25A51, SLC2A10, SLC2A12, SLC2A4, SLC35F5, SLC40A1, SLC7A6, SMPD1, SORBS1, SORT1, SOS1, SQSTM1, SREBF1, SRXN1, STAT5A, STEEP1, SUN2, SYNPO, TACC3, TALDO1, TEAD2, TECR, TF, TFPT, TGIF1, THEMIS2, THRSP, THSD1, TIMP2, TLCD4, TM7SF2, TMBIM6, TMC6, TMEM135, TMEM170B, TMEM37, TNRC6C, TOMM40, TPI1, TPP1, TRARG1, TSPAN13, TSPAN15, TSPO, TXNIP, UBE2K, UBE2L6, UCP2, UGP2, UHMK1, UNC50, UNC93B1, UQCRC2, UQCRFS1, USP2, USP53, VCP, VDAC1, VKORC1L1, VPREB3, WHAMM, WTAP, XTBD1, ZEB2, ZNF117, ZNF462, ZNF516, ZNF664, ZPR1
Column: pnas.1906512116.sd01.xlsx-Dataset_S1-Dataset_S1_Genes_correlated_with_lipid_droplet_size

Paper: PMC6731669
